Paper: PMC10216799
Source: Rummagene, which extracts columns of genes from supplementary tables. Genes are given as human symbols even where the study used another organism, and not in the table's order.

Column: cells-12-01385.pdf-1-Target_Gene
Genes (8): CAT FIS1 GAPDH GPX1 MFN1 MFN2 OPA1 SIRT1
